Paper: PMC10208970
Source: Rummagene, which extracts columns of genes from supplementary tables. Genes are given as human symbols even where the study used another organism, and not in the table's order.

Column: 41380_2022_Article_1764.nxml--Gene
Caption: Probands under age **1**  Medical and neurodevelopmental features of individuals with CAS and pathogenic/likely pathogenic variantsARHGEF9DDX3XKDM5CPHF21ABRPF1PURAZBTB18HNRNPKSETD1ASETD1BRBFOX3TAOK2SPASTSHANK3DIP2CSETBP1TRIP12ERF
Genes (18): ZBTB18, BRPF1, DIP2C, DDX3X, PHF21A, TAOK2, SETD1A, SETBP1, SHANK3, RBFOX3, HNRNPK, TRIP12, SETD1B, ERF, ARHGEF9, PURA, SPAST, KDM5C

Column: 41380_2022_1764_MOESM3_ESM.xlsx-Supplementary_Table_2-Gene_Name
Caption: The list of genes of interest, used in shortlisting candidate variants (n = **2**)  Supplementary Tables 2 to 9
Genes (2116): DUSP26, RTEL1, NANS, TELO2, IKBKG, STRA6, AGO1, RAB2A, PTBP2, YWHAG, GEMIN5, POMT1, GSS, MSMO1, KCNA1, AKAP9, RNASET2, KIDINS220, APC2, CSPP1, PTF1A, WDR7, C12orf57, SCN11A, DCDC2, ELAVL3, CASZ1, CDH22, NTRK2, ATP1A3, YIF1B, MMADHC, EIF2B3, CNOT1, TRIML2, XKR4, ATP1A2, CCND2, IGF1, NUAK1, PDSS2, NLGN3, ZNF804A, CNKSR2, POMGNT2, CKAP2L, SEMA5A, OFD1, AP1S2, CRADD, ALG8, MUC6, ESCO2, RARS1, QDPR, NFU1, SLC33A1, ASIC2, FAM135B, SCO2, IGF1R, ABCC9, SLC5A6, FRAS1, TNPO2, CHRNA7, HPDL, CACNA1I, HERC2, ADSL, CNTN4, CDH18, ZNF711, AFG2A, PRUNE1, IMPDH2, HNRNPU, SLC9A6, CRPPA, SMS, PHF8, FGF20, PTK7, MMAB, NOX3, KIF21B, MED12L, SSTR2, NRXN2, NHS, H2AC25, GOT2, KIAA1586, TTC8, ALDH4A1, NTNG2, BRAT1, SPRY3, ATP1A1, AGA, MOGS, COQ9, PNKP, SCAI, ERCC6L2, CCT4, MAOA, ASXL3, KCND2, IGF2, CAMK1G, SMPD1, ERC1, ERI3, SLC26A2, FAM110B, RFT1, STXBP5, NTRK1, CC2D2A, PDGFRB, HCN2, ST3GAL5, BBS7, YARS1, SHOX, RAB43, EXT2, EDIL3, SORCS3, CEP164, DHPS, MCTP1, TEK, PAX3, GTPBP3, LTBP1, DGKB, HERC1, RAB39B, GPC5, PNPT1, ATG4C, VARS1, SVBP, MAP2K2, CYB5R3, YWHAB, MZT1, UBR7, STRADA, VPS13D, EP400, P2RX5, MACIR, IER3IP1, CWC27, MED17, YY1, SGCZ, DOCK7, ATP2C2, EZH2, SLITRK5, DCX, EEF1A2, PGM1, CDH10, PON1, B3GLCT, GDF11, EXOC7, CERT1, ARG1, EIF2S3, NLGN2, PI4KA, DLGAP1, ECHS1, EPHA4, OLFM3, SLC17A6, RGS9, CAPRIN1, ZNF526, FGFR3, CACNG3, KPTN, CHD7, TARS2, LINS1, TMEM222, GRIA3, LRRN1, SUPT16H, EMC10, COX6A1, TAT, PUS1, RPGRIP1L, SLC32A1, PDHA1, UPF3B, CA2, PMM2, PIGN, LGI1, FAM50A, MCM3AP, EIF2B4, BBS4, KCNK9, AMZ2, CEP83, AARS1, CTSD, GTPBP2, SBF1, PYCR2, SLC17A5, BRINP3, MCCC1, BMP2, SUCLG1, RAD21, GPC3, CSTPP1, MAN1B1, APH1A, CMIP, RPL10A, TAFA1, PRKAR1A, SNAP29, ARID1A, DNM1L, HPRT1, DLG2, ZFP42, SLF1, RAI1, TPP1, DCC, CDK10, GLI2, SLC1A2, L1CAM, ZNF292, FAM111A, DCHS1, ATAD1, TAF6, FLNC, RNASEH2B, DPP6, SCN9A, MCOLN1, KANSL1, DHX30, ASTN1, SLC18A2, KATNAL2, FAXC, STAG1, ZNF536, NDST1, KCNMA1, CNNM2, CSMD1, CDH2, TMEM240, EIF2B1, PDSS1, AKT3, EIF2B2, PBX1, PORCN, NDUFS1, ITPR1, STT3A, CWF19L1, NDE1, PTRHD1, INPP5K, POU3F2, IQCJ-SCHIP1, RPS26, SFXN4, NGLY1, MYO9B, EBF3, GPR101, PQBP1, DOCK3, FKRP, NUP214, TAF2, ALG3, AMPD2, FOXP2, CERS1, KIRREL3, RAF1, CNIH3, PREX1, MEGF9, PHGDH, GATB, LIG3, POU3F3, TSPOAP1, RAB11FIP2, FAT4, AAAS, WDR81, PLAA, TBC1D23, ATRX, CTU2, KCNT1, GNPTAB, KIF11, HYLS1, DNAJC19, GRIN3A, NEGR1, INTS1, MN1, GRN, SIK1, PHF2, PIGQ, ARPP21, AP3B2, TSC2, PIGS, TCF7L2, IFT27, ATAD3A, PHF12, NFIB, CCNG1, DVL3, PRKCB, SLC6A1, ALS2, CDK19, BRIP1, PSAT1, MAP2K1, RAB11B, ATP6V0A1, DPH1, BPTF, TMX2, HS6ST1, ZC4H2, MAP1A, PALS1, ALG12, SRPX2, DNM1, HGSNAT, ZNHIT3, ZNF793, FOXE1, SPTBN2, MBOAT7, ATN1, ADGRB3, SIX5, ZFP90, HAX1, GATAD2B, TUBGCP2, CAPN15, LRRN2, CSMD3, CPS1, NCAM2, QTMAN, PALB2, PPP1R9B, ZNF385D, GDI1, GGNBP2, UNC5D, SPECC1L, TSPYL1, TRAPPC6B, BRPF1, NEK1, JMJD1C, ZBTB16, MANBA, MTHFR, TCF20, UGP2, ICA1, ARHGAP21, SC5D, FUCA1, GFM1, DACH2, BSND, SLC25A12, PEX13, BAZ2B, CEP85L, KARS1, DIAPH1, GMPPB, GBX2, PGM3, NLGN1, LIAS, NKAP, CEP120, AP4S1, DPM1, DMD, LMO3, WDR62, BRINP1, NCOA1, SYT4, MEF2C, PIGL, BOLA3, EFR3A, WASF1, CDH8, LRP2, GABRA1, ERBIN, AHNAK, TMCO1, DKC1, ETV1, NFIX, GTF3C3, MYH10, OCLN, NDUFA2, POMT2, SMC1A, SLC4A4, ZMIZ1, IL1RAPL1, CACNA1H, GATA6, ETFB, SMARCA5, DISC1, MFSD8, PCCA, DPF2, HEPACAM, PEX10, DENR, CDH1, ARL13B, SLC19A3, MPDZ, EFNB1, HK1, QRICH1, LONP1, ODC1, NSD1, RIMS2, IARS1, NPC2, COX10, CPAP, UFM1, PEX11B, FBXL4, NKAIN3, CEP55, B4GALNT1, ASXL2, RIT1, VLDLR, FRRS1L, OTC, TAX1BP1, PRNP, CHRNA2, KHDRBS2, SMAD4, CDK13, WDR5, AGAP2, TAFA4, ARID2, TMEM70, SSTR1, SIAH1, DLL4, ZIC1, IQSEC1, ARFGEF1, SCAF4, IDH2, FOXG1, AHDC1, FMN2, MLC1, ZNF335, UBN2, SST, CEP152, CBLN4, NF1, CACNA1C, LMX1B, PKNOX2, MYH9, CACNA1D, UNC80, SMARCD1, DDX23, KCNH8, PITPNC1, D2HGDH, KCNJ10, GRM7, SETD5, CUX2, PTPN11, IDUA, PIRT, PGM2L1, NYAP2, PGAP1, WAC, KIAA0319, DIS3L2, GRM1, CLPB, HNRNPD, CPLX1, RNF13, DDX11, TRIM8, TRPM1, TET3, EOGT, PISD, TP63, KCNB2, USP46, SGPL1, FOXP1, PPP5C, ATP2B2, OR52M1, GM2A, OPCML, ARID1B, GABRB2, CSRNP3, KCNC1, FJX1, PTCH1, GRIA2, DAPP1, EIF2AK2, AGAP1, CAMK4, DLG4, NDP, P4HTM, MET, CDC42BPB, SYNJ1, MTOR, SMOC1, SPOP, SOX6, RELN, H1-4, COXFA4, SLC35F3, EFTUD2, GRIK3, HS3ST4, C12orf76, PPP2R2B, ZMYND8, NBEA, NXPH1, TBC1D31, MSI2, PEX5, CDS2, PARP6, NOVA1, GALNT10, ANK2, SET, TMEM132E, MOCS1, MTHFS, WDR37, UMPS, DAB1, HCCS, NACC1, ZMAT4, CLP1, PITRM1, TUBB3, ASTN2, COLEC11, SPARCL1, PPP1R13L, PLK4, UBR1, KIFBP, PUS7, SATB2, FBRSL1, SF3B4, NINL, WIPI2, OCRL, RPS19, RORA, SERAC1, KCNJ3, P4HA2, PCDHGC4, SCARF2, SHANK3, PRKCA, ABHD5, ERLIN2, TAOK1, JAM3, MAP3K7, MINPP1, TENM4, MYCN, MAPK8IP3, ERCC1, PARK7, PRODH, RPL5, TBX19, TET2, GRIN2D, FBXO31, CA10, CLN3, TRRAP, MTO1, AKT1, HELZ, PHB1, CCDC22, FOXC2, PPIL1, MOCS2, TCTN2, FARS2, HTR1E, GOSR2, ARHGAP31, WDR45B, PSD3, AP4M1, KMT2A, DOCK8, CIC, GPR139, CDKN1C, AGMO, GLS, WDR11, SLC7A3, GAMT, IFT172, KCNJ11, ATP9A, PARD3B, BBX, PIGP, COLEC10, PLCB4, EXTL3, KAT6B, PDE6D, MTRR, GPHN, PHACTR1, AKAP6, BMP4, CENPF, IRF2BPL, RTN4IP1, TBKBP1, RAB18, TSEN15, POU2F2, FGFR2, DMPK, NECTIN1, KCNB1, EPM2A, ALPL, SPR, TUBB2B, HACE1, BTBD9, VAMP2, MAB21L1, KCNJ6, KCTD16, PDHB, TANC2, IMMP2L, DCPS, ADAT3, TRAPPC9, AP2M1, ANKRD17, IDS, HS3ST5, ACY1, ATP6AP2, PGAP2, C4orf33, NR3C2, KIF7, SPOCK3, RLIM, MAT1A, KIF14, HUWE1, AGO2, MAPRE2, CCDC88A, BBS10, GABRD, MMACHC, SPINT2, COX15, POLA1, BCL11A, ST8SIA2, NPY, LHX2, PEX16, SEMA6D, PAX8, GMPPA, DDX59, DENND1A, ACSL4, TAFA2, CTNNB1, ACTB, AGBL4, ERCC6, PCCB, RAB3GAP1, CGNL1, PUM1, CTSF, RPIA, HRAS, GATM, USP15, RALGAPB, TRAIP, COPB2, STX1B, CYFIP2, PCDH10, POMGNT1, SCAMP5, TRIO, GNB5, LRRN3, SPAST, ATP7A, FMR1, SLC12A2, TMEM165, STAMBP, NR4A2, PIDD1, KDM5A, CACNA2D3, HOXA1, NSUN2, CELF4, SPTBN1, CHMP1A, ADNP, AHCY, TRMT1, EIF5A, GLUL, GPD2, NRXN3, GABBR2, ZBTB24, UBR5, VEZF1, MEIS2, PPP2R5D, KNL1, PPM1B, CYP2U1, KMT2E, MKKS, PLCB1, MBTPS2, XRCC4, ZFYVE26, FAM20C, MEGF10, CHD4, KCNIP1, MFF, MRPS34, SRPRA, NEUROD2, NARS2, DNMT3B, TERF2, STMN4, AFF2, SCN1A, NRG3, SPART, CDH4, NFIA, TRPC6, NKX2-1, TSC1, DUSP6, UBE3B, USP18, HSPD1, KMT5B, PEX3, PHF7, PSAP, ELAC2, CSTB, BCAP31, CHRNA4, HIVEP2, TCTN3, ZIC2, SHH, RTN2, RAB3GAP2, DHODH, LIPT1, UPF2, PAK1, FBXL3, NDUFAF5, SLC39A10, AGO4, PC, CDK5RAP2, CNOT3, MED13, RERE, GIGYF2, CHRNG, GALC, ZNF142, SZT2, GNAI1, POLG, PRICKLE1, CAMK2A, KCNK4, SLC6A19, DYNC1I1, GPC4, SUMF1, RHEB, GRIK2, DAG1, CARS1, MMP16, CAMKMT, PEX2, HECW2, PPP3CA, CBY1, HNRNPH2, TRAK1, GLUD1, NCDN, CTDP1, IMPG1, PIK3CA, AP1S1, NPHP3, MVK, NARS1, BCL11B, CHD2, IREB2, DARS2, COQ4, HSD17B4, DBT, SLC38A10, DNER, LARP7, CPLX2, USP7, PLEKHA6, NDUFA1, H4C3, LAMB2, NAGLU, SCN8A, WDR73, KCNT2, NPRL2, PIGC, NR2F1, ALDH3A2, ADAMTS10, ISCA1, POLR1C, LHFPL1, TSHB, ZFHX4, SNX27, DOLK, ILF2, SIN3B, CTNND2, ADAR, ZNF277, ERCC2, AUTS2, COBL, AMER1, DPAGT1, GFER, TMTC3, ACO2, DYNC1I2, TENM3, SMARCA4, TLK2, TRAPPC4, MED25, ATP10A, PEX6, SUCLG2, MSL3, ST3GAL3, TTC5, POMK, TUBA1A, WSCD1, SCRT2, GPAA1, COL11A2, CCDC47, MFSD2A, GABRB3, CHD8, DHX37, CBLN2, PTPRT, KRAS, ATP6V1B2, GABRG2, PTPN23, PCNT, ALG6, SPRED1, RSRC1, SOX11, MPV17, RTTN, BRF1, IQSEC2, GLB1, CDH11, PPP2R1A, RNASEH2C, RAC3, ACADM, CTSA, MSX1, POLRMT, NHLRC1, BBS1, LRPPRC, ATRNL1, NPRL3, SYNCRIP, RIMS1, COG5, NOP9, UBA6, TUBG1, RNASEH2A, CHRNB2, SLC39A14, PLD5, SHMT2, NUBPL, AP3B1, EARS2, SMARCA2, LARS1, ROBO1, TECPR2, NPAS3, PLXNA1, GNPTG, MCPH1, ADPRS, SYT1, B4GALT7, ZNF462, ACAD9, GNE, TSFM, TOGARAM1, CNOT2, PUS3, LAMA2, SCN1B, ETFDH, STXBP6, MPLKIP, SPG11, PAPSS1, DOCK6, GABRA2, CLTC, ROBO2, EED, KCNN3, TSPAN7, ADARB1, KDM1A, RRM2B, SNX5, PTPRD, OTUD5, CACNG2, HEXB, KDM4C, VAT1L, PTCHD1, BBS12, SAE1, WNT5A, SETBP1, GPR26, SNX14, DDX3X, HNRNPR, SSR4, SH3GL2, METTL5, SCN2A, NCAM1, CACNA1B, KCTD3, FARSB, MDH2, PHF21A, SLC25A22, PRSS12, TAF1, IFIH1, ELMO1, SNTG1, AHI1, PRKD2, TTI2, SOX10, RFX4, FAM149B1, ERC2, NCOR1, PET100, HID1, LMBRD1, SOX9, ACTG1, MDGA2, ATM, BCAS3, CDH13, NFASC, TNR, LAMA1, DDC, ABCD1, VPS53, VWC2, KMT2B, PTEN, GFAP, CEP57, FAR1, ADGRL3, TP73, CADM1, CSNK2A1, KCNQ3, NIPBL, ARCN1, PSMD12, ATL1, CNTNAP5, CHKB, PHF3, MICU1, MTFMT, SCN3A, CREBBP, FRG2, APP, PKIA, H3-3B, ZKSCAN1, KDM3B, NDUFS8, FKTN, ACOX1, PLXNB1, SLC6A9, PAX5, CNTNAP1, SLC46A1, TBX1, ATG7, ACTR3B, TRIM37, WASHC4, COG6, FBN1, CHD3, PARN, IBA57, CTNNA2, EPG5, NDUFV1, COQ8A, PDE4D, FRG1, MED13L, L2HGDH, ADK, KDM6B, AP4E1, POLR3A, FBXW7, DLX2, PHAX, PPP1R14A, CLCNKB, CSDE1, SERPINI1, SAMD9, STAG2, TSEN54, B3GAT2, ALX1, EEF2, MCMBP, BARHL2, ARSB, FGF12, SEMA6B, RBM10, VPS11, BRWD3, SCARB2, EP300, CNTNAP3, PPP3CB, DVL1, CTBP1, DPYSL5, GLYCTK, CHD5, SETD1B, PAM16, DCAF17, BCS1L, YIPF5, WDFY3, GABRA5, KCNQ5, PIGV, BRSK2, CTNND1, AP1B1, SKI, SETD1A, CD47, TNIK, RPS6KA3, BRINP2, ATOH7, GLDC, DEPDC5, EMC1, BTAF1, USP9X, FBXO28, DPP10, COASY, FH, IFT74, FDFT1, ARF1, TSEN2, DSCAM, GOLGA2, MBD5, ANKRD11, GJC2, GPR45, AP2S1, COL4A1, CSNK2B, SON, AFF4, NDUFS7, TRAPPC11, WWOX, OR2H2, OXTR, WNT1, HNRNPK, QKI, LRFN5, ACTL6B, UGT8, ABAT, ARAP2, LRRC3B, BUB1B, ZMYND11, GCH1, POLR1D, THOC2, ALG1, PRMT8, AIMP1, ARFGEF2, RHOBTB2, PIGH, TMEM67, RALYL, MYO5A, NCAPD2, NRXN1, WARS2, H3-3A, MAST3, EIF4E, WDR26, PGK1, EIF2AK3, HMGCL, RALGAPA1, HTRA2, DPYD, PTDSS1, TIAM1, ACHE, TBR1, GLIS3, PIBF1, TMEM237, CUX1, DIP2A, DEAF1, PIK3R2, SDCCAG8, NELL2, PEX26, TUBB4A, NSDHL, CNTNAP4, FBXO11, COG4, MPDU1, FGD1, MEGF8, MECP2, ZMYM2, TRIM23, MMAA, GNS, BICRA, EML1, LRP4, FAT3, VPS41, LRP1, TBC1D2B, SOX5, NCAPG2, ALK, EPHA5, KIF5C, ATP8A2, CBL, DHCR24, TUSC3, HSPA13, MRPS22, SESN3, CIT, LAMC3, UNC79, ROR2, CCDC88C, LHX5, CPE, ZBTB18, ASCL1, SIN3A, TLL2, MEGF11, ROCK2, DYM, CLCN4, STIL, TRPM3, ZNF148, ATP13A2, BCKDHB, BTBD3, POLR2A, BCORL1, GALE, MED27, ATP13A4, NDUFS4, ZIC3, CDON, GRIK5, MTRFR, MASP1, SLC35B1, PIGT, CILK1, DLD, KIF5A, CACNA1E, KCNA2, SLC24A2, LDB1, LAMB1, KCNJ2, LZTFL1, CUL7, SLC2A1, TBCE, LSS, CYC1, TRIP12, LRRC4C, ZC3H4, MMUT, SURF1, TSPAN5, CDK8, ETHE1, CNTN5, NAGPA, PCYT2, MAPKAPK5, RMND1, FERRY3, ASAP2, PEX19, ARV1, WDPCP, CCBE1, HADHA, METTL23, MGAT2, SLC7A5, WDFY4, PUF60, FOLR1, CLASP1, MAP1B, SLC35C1, TM4SF20, PRRT2, SGSH, SPTAN1, SOX4, HTR2A, CEP170, SMARCC2, OXR1, EIPR1, ETFA, ASIC4, PHRF1, B3GALNT2, TBCD, ZIC5, ANKS1B, USP45, EFR3B, NFE2L3, HDLBP, ALKBH8, TBX22, CYRIA, SV2B, LMBRD2, TRMT10A, HMGN1, DHTKD1, VWC2L, GABRB1, ABHD16A, FLNB, AP1G1, AP2B1, EIF2B5, GAD1, SYT9, RSPO2, PGAP3, GNPAT, TFE3, ENOX1, ZSWIM6, PNPO, TM9SF4, TGFB3, ARHGAP29, UBE2A, TH, C11orf87, DNM3, NPC1, CLN8, PEX14, DYNC2LI1, SLC25A1, ATP6V1A, KCNA4, PPP2CB, KATNIP, POGZ, KAT8, ADAMTS18, ELP4, DPYSL2, RBFOX1, PYCR1, UFC1, OPHN1, TRIT1, ALG9, HSPG2, ASPM, BPNT2, MAGED4B, FIG4, KAT2B, GRIA1, AMPD1, NPHP1, NSRP1, AAK1, DGKG, CHST14, EDNRA, LRRC7, ERICH3, GNAQ, LINGO4, MKS1, TTC19, TBC1D24, TXNL4A, BSCL2, GRM8, CASK, TCOF1, PDHX, SMAD3, B4GALT1, SOX2, XPA, LMNB2, KATNB1, CDH9, ALMS1, SRCAP, SHANK1, MAF, WSCD2, VIPAS39, CHD1, PLA2G6, LMNB1, ALDH18A1, COL11A1, TUBB2A, COG1, HEXA, CEP104, NRAS, C2CD3, HCFC1, NEUROD1, HADHB, AVPR1A, MKX, AMT, LSAMP, FGFR1, WDR45, PPP1CB, OLA1, ARX, GNB2, PTPN4, DISP3, DDB1, ASH1L, SLC12A5, ACTL6A, PCGF2, SLC6A8, ASPA, GRIN2A, SOS2, MED12, GTF2H5, HNRNPH1, KCNH1, CADM2, GNB1, ASS1, KIF26B, ASNS, TAOK2, ANXA1, ARMC9, DHDDS, PRPS1, TPP2, KCNMB2, CUL4B, HESX1, DLX3, RANBP17, PCDH8, NRROS, GNAO1, CSNK1G1, KCNN2, TUBB, SRSF11, SLC39A8, CC2D1A, KLHL1, TCF4, SALL3, PLPBP, MGAT5B, TRPM6, EHMT1, EXOSC8, ALG11, RAPGEF5, BRAF, HHIP, SOS1, KCTD7, PAFAH1B1, CUL3, PIEZO2, CPEB4, MADD, PCDH12, ERCC3, SUCLA2, VRK1, FSTL4, PDP1, VPS13A, MID1, DDHD2, MACROD2, ADCY3, NT5C2, KDM5C, RBSN, PPP2CA, ADGRG1, NDUFAF2, LYRM7, PRKAR1B, CPNE7, PURA, HPD, PPT1, SLC1A3, LRP1B, INTS6, GK, PHIP, PAK3, GLI3, MVB12B, UPB1, DYNC2H1, NLGN4X, NAGA, SMARCE1, FBXL17, PTER, PHF6, LIPT2, RAC1, PRMT7, PRKN, VPS4A, TRAPPC12, PEPD, TDP2, GRIA4, LRRTM4, KDM4B, SNAP25, SARS2, DTNBP1, FAT1, LARGE1, COX6C, PNPLA6, SLC35A1, FGF14, PAK2, ISCA2, GUSB, RFX7, COL2A1, SYP, SLC35A2, AIFM1, TRIML1, BBS2, KIF2A, FITM2, HS6ST2, OGT, DMXL2, RNF125, TOE1, MLYCD, NAV2, ELAVL2, GPT2, ADCY8, HNMT, PAH, RNF145, HDAC8, NEXMIF, MAGEL2, UGDH, UBTF, THRA, SYN1, KAT6A, NOVA2, RALA, RFX3, SCAPER, PACS2, CNR1, DLG3, COL18A1, FRMPD4, CDH20, DNMT3A, NEMF, UNCX, SNRPB, ITPA, SUOX, NDST3, BCOR, MAST1, KIAA0586, SLC12A6, CEP41, DLL1, APBB1, TMEM106B, DARS1, RARS2, COG8, LARS2, SOBP, CNTN6, HYCC1, GALNT8, MGAT4C, SYNGAP1, GREM1, CXXC4, GALNT2, TREX1, PIGW, ELP2, GALNTL6, VPS13B, HIRA, KIAA0232, HS6ST3, RBM27, OTUD7A, TSHZ3, EIF3G, ZFP30, TFAP2A, NUDT2, DUX4, COA8, GRIK4, ZNF365, BCKDHA, DNAJC12, EIF3F, OTUD6B, ZDHHC9, PIGK, AP4B1, TBL1XR1, ANK3, SKIC3, TMEM94, MAPK1, CTCF, KMT2C, KMT2D, TGFBR2, CTNNA3, NRN1, GRIN2B, ABCA2, MYT1L, SPTBN4, CDKL5, MED23, RORB, HDAC4, KCNC3, ATP6V1C1, PLCL1, COL9A1, BBS5, SDHA, CELF2, FTSJ1, KCTD8, DYNC1H1, PLPP4, PPM1D, ATIC, ARSL, ADARB2, MORC2, CNPY3, COL4A2, VIL1, CIB2, PIGG, DDX6, COLQ, PRICKLE2, CAMTA1, NOTCH1, CLCN6, MYMK, KLHL7, CBLN1, EXOSC3, CLN6, SLC16A2, CACNB2, TGDS, GRHL3, PCDH17, OGFRL1, SIX1, HCN1, IRF6, CCDC85A, SIL1, GCDH, IFT140, PYHIN1, RBFOX2, TERT, SLITRK2, ATR, HIBCH, SLC1A1, STXBP1, CRB2, MBNL2, SAMHD1, MAN2B1, SPEN, ZIC4, PRTFDC1, MID1IP1, POU3F4, EIF4A3, KAT5, RIMS4, NEU1, UFSP2, VARS2, CDC42, BLTP1, COQ2, TANGO2, SMC3, RARB, PDE10A, RNF144A, SATB1, RABEP1, SLC6A3, CHL1, RBBP8, NUDCD2, HMGCLL1, LIG4, FTCD, ATP6AP1, GNAS, IVD, OTX2, MACF1, ARL6, ZBTB20, PMPCA, CACNA1A, RNF113A, DSCAML1, NUP188, PRX, PARS2, EMSY, TMEM178A, CYFIP1, RSPO4, JARID2, CTTNBP2, LHFPL3, SMG9, ADA, KLF7, BCKDK, ZNF699, ABCD4, FOXRED1, TGIF1, CEP290, DHCR7, TMEM216, FSTL5, HS2ST1, GRID1, SLC45A1, PPP1R21, IFT80, SYT2, CAMK2B, ARHGEF39, DCLK2, NAA10, PIGB, ALDH5A1, HLCS, FUT8, CORO1A, STEEP1, NEDD4L, PPP1R12A, LEO1, SMARCB1, MAB21L2, HMGB1, NAA15, SLC13A5, ARSA, TNRC6B, MFRP, SIPA1L3, UBA5, ELOVL4, BRD4, BTD, NKAIN2, SOX1, SETD2, C2orf69, POLR3B, TWIST1, PTS, TMEFF2, ATP6V0A2, MCCC2, ITGB2, CNTNAP2, CACNA1G, RPL10, TIMM50, NFXL1, FOLH1, ERCC5, PIGA, FBXW11, SLC24A4, SLITRK1, ALG14, FLVCR2, SDHAF1, DOCK4, GABRG3, ADD3, DENND5A, AGTPBP1, MC4R, GRIN1, ERBB4, HSD17B10, PIK3C2A, BBS9, PCDH9, SLC1A4, TINF2, PLP1, OPA3, PRR12, NDUFA10, FGF13, SLC9A9, NALCN, SHANK2, GRIP1, EDEM3, ACADS, SLC6A15, CEP135, GJA1, TRAF7, ASL, PEX12, GRID2, EBP, FARSA, PSPH, TGFBR1, NUP155, TUBGCP6, GALT, CHAMP1, MDGA1, SHOC2, CA8, KIF1A, LAMP2, PCDH19, PEX1, SLC6A17, NONO, GRIK1, ST8SIA6, NDST4, SMG8, PCDH20, HECTD4, KCNS3, NHLH2, THOC6, GIGYF1, DIP2C, ITGB3, ST8SIA3, FLNA, BLM, GBA1, SETX, PIGO, EYA1, KDM6A, RAP1B, ASXL1, CAD, TCN2, IGSF11, DPYS, SCRG1, PPP1R15B, NDUFB4, DHFR, ZEB2, KCNQ2, TRNT1, UBE4A, OSGEP, ROGDI, ADCYAP1, CBS, LZTR1, CLN5, CLCN3, ERCC8, PHKA1, SF3B2, NSD2, DEGS1, SEPSECS, SALL4, ONECUT2, RNF220, TMEM132D, NDUFAF1, INPP5E, ARHGEF9, NPSR1, KIF4A, SIX3, PIGU, PACS1, ATP7B, SLC35G2, DYRK1A, GALNT13, CACNA2D2, B9D2, CPLANE1, ALDH7A1, AUH, POU6F2, CARS2, SRD5A3, AFF3, NCKAP1, TASP1, PER2, HIVEP3, SUZ12, ALG13, COG7, ETV5, ORMDL1, TMLHE, RIPK4, TBCK, DOK5, RAB23, DNAJC5, UBE3A, NTM, PMPCB, SLC25A15, SLX4, DPM2, KDM5B, RXYLT1, XYLT1, PLXNA4, PAX6, CDH7, VPS33B, NUS1, LIFR, WNK1, TBC1D20, PEX7, MTR, SUFU, GLUD2, SRRM4, CDH12, ASAH1, SMPD4, WDR4, CDK14, UBE3C

Column: 41380_2022_1764_MOESM3_ESM.xlsx-Supplementary_Table_3-locus
Caption: The list of genes of interest, used in shortlisting candidate variants (n = **2**)  Supplementary Tables 2 to 9
Genes (28): ATXN10, ARX, HTT, GP1BA, FXN, ATXN7, AR, TBP, PPP2R2B, C9orf72, CACNA1A, NOTCH2NLC, GLS, CSTB, CNBP, TCF4, ATN1, JPH3, AFF2, PABPN1, TWNK, FMR1, DMPK, NOP56, PHOX2B, ATXN3, ATXN1, CBL

Column: 41380_2022_1764_MOESM3_ESM.xlsx-Supplementary_Table_3-gene
Caption: The list of genes of interest, used in shortlisting candidate variants (n = **2**)  Supplementary Tables 2 to 9
Genes (37): JPH3, ATXN10, FXN, DAB1, DMPK, AR, MARCHF6, PPP2R2B, TNRC6A, RAPGEF2, C9orf72, STARD7, AFF2, GLS, CBL, PHOX2B, TBP, ARX, ATXN7, SAMD12, ATXN1, CSTB, BEAN1, HTT, NBPF19, PABPN1, XYLT1, DIP2B, TCF4, YEATS2, NOP56, LRP12, RFC1, FMR1, CACNA1A, ATXN2, ATXN3

Column: 41380_2022_1764_MOESM3_ESM.xlsx-Supplementary_Table_6-GENE
Caption: The list of genes of interest, used in shortlisting candidate variants (n = **2**)  Supplementary Tables 2 to 9
Genes (162): ROCK1, NRK, ZNF263, LMOD3, ZNF675, IQGAP3, ARIH1, IL19, THSD4, CHST5, TANGO2, MYH6, KPRP, RBFOX3, RBSN, POGLUT2, DSEL, ZNF224, PCDHA1, MFSD2A, PDCD6IP, SLC26A4, TMEM33, LPO, OTOL1, RBBP8, SIN3B, GCDH, ISYNA1, YEATS2, STOX2, SACK1D, KLHL26, PARP1, FGFR1, AP3D1, NEGR1, GARRE1, SIPA1L1, NOX1, POFUT3, ZNF714, DSG4, RNF123, PCDHA10, SYNC, TFAP2B, UNC5C, SMCO3, SMOX, SHROOM2, JARID2, STIM1, C17orf58, NF1, ATOSA, IGLON5, TIAM2, PEAK1, PRRC1, ANGPTL7, FHAD1, HHIPL1, CDH15, DNAAF1, COL4A2, TMEM175, SST, AKAP9, DGCR8, CTDP1, FAM174C, CHGB, MGRN1, GLDC, MTCL1, FGF21, PCDHGA2, SETD7, ABHD2, C3, SPHK2, ZFYVE28, KIAA1755, TADA2A, SEL1L2, SLC24A1, MRM1, UNC45A, SZT2, CCZ1, VCF1, HAS3, SLC1A7, ZFHX3, CCL25, DDX24, RCCD1, XDH, OBSCN, ACE2, PPP5C, FBXW10, APP, TEKT2, SPEN, CYP2D6, PREX1, FAT2, IL17RA, BRD4, DMD, HTR1D, TRAPPC1, ADAM9, USH2A, ABCC10, DSTYK, CNBD2, PPP4R1, TCF25, CSF2RB, C1QTNF9, CLDN19, ZNF579, BDP1, GINS3, ABHD17A, OR4X2, SDR42E1, SLC7A7, LMTK1, VPS45, LRRC15, FCGBP, UNC79, PROM2, GRID2IP, DARS2, HAAO, AMPD2, KRTAP1-4, PLCH2, APOBEC3G, ADAMTS16, TEKTIP1, MYCBPAP, MYO6, CCT6B, TAF7L, TET3, SYDE2, ABCA7, ZNF385C, KDR, HSDL1, PER1, CASP6, KIRREL1, ROBO2, STARD6, MEF2C
